Paper: PMC2841680
Source: Rummagene, which extracts columns of genes from supplementary tables. Genes are given as human symbols even where the study used another organism, and not in the table's order.

Column: 1471-2164-11-145.nxml--QTCluster_1
Caption: the +500 to +1000 evolutionarily conserved portions. This produced a TFBS/promoter database consisting of 1**3**  The twelve largest clusters of TFBS formed after QT-clust analysisLMO2COMAREB6E47E2AMYODE12QTCluster_12CETS1P54SAP1AELK1NRF2
Genes (14): TBP FOXO1 FOXO3 STAT4 SRY FOXJ2 FOXO4 PAX2 NOBOX FOXA2 SOX10 FOXI1 STAT5A BCL6

Column: 1471-2164-11-145.nxml--QTCluster_2
Genes (10): ARNT USF2 MYCN GATA2 MAX GATA3 GATA6 GATA1 HIF1A MYC

Column: 1471-2164-11-145.nxml--QTCluster_4
Genes (8): RUNX1 ZBTB7B MZF1 WT1 IK PEBP1 MAZ SPZ1

Column: 1471-2164-11-145.nxml--QTCluster_6
Genes (5): ELSPBP1 ZEB1 MYOD1 TCF3 ELK1

Column: 1471-2164-11-145-S9.XLS-Blad1-Unnamed_3
Caption: +500 to +1000 evolutionarily conserved portions. This produced a TFBS/promoter database consisting of 13 0**9**  Additional file 9Table S3. List of all 58 TFBS clusters formed after QT-clust analysis  Click here for file
Genes (33): IRF8 ZNF219 MAF SOX9 ZNF354C CEBPB SPZ1 PTEN ZIC1 EGR3 IKZF1 MEIS1 PPARA AHR NOBOX GFI1 REPIN1 TEAD2 EN1 FOXJ2 BACH2 RFX1 GUCY2D STAT6 NR5A2 MYB HSF1 GATA6 ETS1 ETV4 ZEB1 PLXNA2 TCF4

Column: 1471-2164-11-145-S9.XLS-Blad1-Unnamed_4
Genes (19): PEBP1 FOXO3 LEF1 FOXO4 GATA3 WT1 TCF3 HIF1A CEBPA PAX4 HNF4A EGR2 BACH1 ELF2 SOX5 STAT1 TAL1 ESRRA ELK1

Column: 1471-2164-11-145-S9.XLS-Blad1-Unnamed_5
Genes (12): FOXA2 MZF1 FOXO1 CRX ATF4 TCF3 FOXQ1 GATA2 STAT3 MYCN SREBF1 EGR1

Column: 1471-2164-11-145-S9.XLS-Blad1-Unnamed_6
Genes (10): GATA1 GTF3A TCF12 BCL6 RUNX1 ARNT MAZ MYOD1 ATF3 FOXI1
